Source: Rummagene, which extracts columns of genes from supplementary tables. Genes are given as human symbols even where the study used another organism, and not in the table's order.

Genes (239): JUN MXD4 IKZF2 GPR157 SBF1 FAM167A ADAT1 NCS1 PIK3IP1 ZFYVE28 FAM241A KLRD1 CTSA CYP1A1 ABTB1 ANKRD12 CXCR3 ST8SIA6 ZBTB38 FOXP1 ITGA1 COL6A1 PLEC CLCN7 KLHL42 YPEL2 ABAT C1QTNF6 TNFSF13B PASK CLIC5 MSC SPATA13 NLRC5 SRGAP3 CDV3 SPON1 PCSK7 COA1 MYO7A NR1D2 LBH TGIF1 ZNF316 PDCD4 TOX RYR1 KCNC3 TTC39C HGSNAT JAML SGSH ZFTRAF1 CSGALNACT1 DGKQ PCBP4 RUNX1 DNASE1 GRAP2 APBA2 MYO15B BIRC2 CXCR5 LDLRAD4 GALNT2 TLE3 PLEKHO1 INPP5F EPHB6 PLEKHG4 ABLIM1 ATP8A1 NELL2 KIAA1671 RORA SLC12A9 CPT1A ATP6V0A2 ABCA3 LRIG1 CHST15 IL23R NOTCH1 ORMDL3 PGM2L1 NLRC3 TBC1D16 FBXL3 CD79A RABAC1 ALPK2 TENM1 ANTKMT EEIG1 TMIGD2 DPY19L3 PNMA1 SMAD7 ZNF827 TRABD TCF7 PCED1B KLRK1 JADE2 TNFRSF25 RORC PCNX2 LRRC8D SELENON SNRNP70 PHLDB1 CTSF MLXIP ARHGAP9 CHD3 NPTXR ENGASE FAM120AOS RGS1 EHD1 ADCY3 SLC25A53 ZFP36L1 IVNS1ABP PIP5K1C GPR55 ST8SIA1 SIAH3 KIFC2 CCDC92 INAVA SLC6A6 FAM13B SARDH CYP4V2 GAS6 EXTL2 KIF5A FBXO31 VASH1 MYO6 PRKD3 BCL9L SMURF2 NCF4 RUNX2 AMZ1 IKZF3 AQP3 TTC7A PIGQ MCF2L2 NCBP3 DSE MPZL3 ADGRG1 IL1R1 KIAA0513 USP20 EPHA1 MIB1 SLC1A4 CCDC78 TNK2 FYTTD1 PRRC2B LSR ELL CCR4 ITM2C PMEPA1 ADGRL1 FNBP1L PWWP3A PACS1 TRAF1 TST KLRG1 CD2 ZMPSTE24 ADAMTS10 RTL6 IL7R MRC2 AP4S1 FCGBP VAT1 CD84 LRBA LPXN RAB3GAP1 ABHD15 HLA-DPB1 SIN3B ITGAE MAN1C1 CIITA RAB27A PTPN13 SYT11 ASIC1 ABCG1 CLIC3 AAK1 TTPAL CCR7 MAF SKIL RHOU LRRC2 MGAT4A PRR5L ABCA2 GIPC1 BMPR2 CORO2A HAGHL CYP1B1 ITGA4 PLEKHB1 MXRA7 RASGRP3 IDUA SLC2A11 LZTR1 RASAL3 CTSL AHRR FHIP2B TEPSIN ZNF853 PFKFB3 MAN2A1 GPR174 HIP1R ANKH COL6A2 CASK MRNIP
Column: 41467_2023_36759_MOESM6_ESM.xlsx-Upregulated_genes-NANA-_treated_significantly_unregulated_genes_list_compared_to_control
Caption: Since the major HFD-related changes in 5xFAD mice were in the CD**4**  Supplementary Data 4

Genes (468): DDX21 RRAGD SDCBP CALM3 SFXN1 CIT IER2 MCM10 CBX5 LY6E SMC1A FILIP1L FSCN1 RUMY2 ZC3H12C NCAPD2 CSGALNACT2 CRYBG3 ESPL1 PPP1R3B NRROS SGO2 RRM2 WARS1 SCD KIF20A SMC4 PLSCR1 DUSP6 PTEN P4HB IGSF9B EMP1 ID2 LRRC59 SKA1 UBALD2 DCP2 RPL41 BCAT1 CCNF CD38 ELOVL6 TKT EIF2AK2 ARL4C RRM1 PRMT2IP RBBP8 S100A10 SHROOM1 CDC20 GINS1 DEPDC1B ANXA4 XBP1 CDCA2 FAM13A TREML2 TK1 LGALS9 SNX10 CDCA3 ERO1A HHLA2 HAVCR2 CD48 GAB2 SLC39A8 BLM SP4 RUMY4 STC2 MB21D2 IDI1 MELK BNIP3 H3-3B LAP3 MTMR11 EPSTI1 TOP2A EIF3E CST7 KIFC1 MYBL2 INSIG1 POLD3 KIF2A IL1RAP SLC1A5 TOB1 DLG5 EPAS1 ATAD2 MNMIP1 BRCA1 FAM3C NOSIP CDK1 MAP1A HOPX SQLE ICAM2 KLF3 MTHFD2 HRH2 CEACAM1 PAICS DHX58 SDK2 ILDR2 PSMB8 IQGAP3 SPDL1 P4HA1 FANCI FAM111B FBL RPL10 ANP32A DIAPH3 TUBA1B HSD17B12 POLH MKNK2 ALOX5 CCNA1 ARHGAP11A STIL SETBP1 RPL36 CREM GLIPR2 CALHM6 SERPINB9 TMEM71 BUB1B GAPDH CKS2 IFI27 GZMA DSCC1 BUB1 PLAC8 OAS3 DHFR FADS2 LAT2 NEK2 MAML3 LMNB1 PTMA FBXO5 RPL38 AGTRAP CSTF2T NCAPG TPX2 RAD51AP1 XCL2 HMGB3 RRBP1 BIRC5 SATB1 PTCH1 CLEC2B IRF8 HASPIN RPL35 GZMB KIF26A HDAC4 SOCS3 CCDC28B ASF1B ITGB2 NIBAN2 GLUL PXN IRF7 ISG15 LAYN CCNB1 CASP10 OAS2 SPRY1 RRAS2 INCENP ITPRID2 NFATC3 JAK2 ZBTB32 TPI1 SLC25A5 TUBB STT3B TP53INP1 MCTP2 RPL7 HMMR NAMPT MCM4 GPI WDR54 OTOF RCBTB2 NMUR1 IL32 IFITM3 ARHGEF11 SMAD3 FOXM1 SLC16A3 RAD54L EBP ITGAM SHMT2 SEPTIN8 ATAD5 TFRC SYTL3 PLK1 HAPLN3 HMGN2 HK2 HDAC7 ASPM YBX3 ARL5B PDGFRB ALDOC PGM1 GATA3 SEC23B SLC26A4 MYO1E MZT1 MX2 UBASH3B EIF2S3 AURKA ECT2 GPSM2 ITGB3BP MCL1 MOB3A EIF1 SLC12A7 ENPP2 CDCA5 ALDOA CPNE2 LST1 RNF157 MSMO1 ANXA1 IL3RA MMP25 PTGER2 PHLDA1 PALD1 KIF11 HPGD CCP110 RACGAP1 UGP2 E2F2 MMS22L AIF1 KIF23 MNAT1 PPCDC MAD2L1 RAP1GAP2 KIF18B RIOX2 ENO1 USP18 CENPH GPR65 TICRR FLNB FADS1 EXO1 CENPE STX3 TENT5C PLK4 SLC7A1 PDE7B RPS18 SLC2A3 DPP4 CDC7 EGLN3 CAB39 WDR76 GRAMD1B PRR11 CD55 LAMP3 IQSEC1 RPL18A TNFRSF8 HIC1 PDE4A IFITM1 APOBEC3B KIF2C PGK1 ARHGAP19 CDKN1A PRKX XPO1 VCL NFIL3 YPEL1 CCND3 RPL12 ANLN PTGIS EIF4E3 IL12RB2 PKMYT1 YWHAE HBEGF GNB4 ADD3 CHEK2 ATP5MC2 CYSLTR1 AGK NCF2 CLSPN SAMD3 TUBA1C NET1 NCR3 MAL CLIC1 ITGAX KPNA2 FTL PPFIBP1 MATCAP1 GNA15 NSD2 TROAP IDH2 GINS2 HMGCS1 SGO1 KIF15 ANXA2 XCL1 MZB1 PPIB NUF2 RFLNB FXR1 TUBB4B MAPKAPK3 PSAT1 STAP1 NCALD HSPD1 RDM1 RIMKLA E2F8 HNRNPA1 RAB20 MYH10 RTTN NT5C3A AURKB HJURP PIM1 BTF3 FES JAM3 RASA3 PHGDH IFI6 KIF14 PDE4D HMGCR DLGAP5 GRK5 ACSS2 POLQ CDC25B NUP58 BRCA2 NCAPG2 CCNA2 ST3GAL1 CDCP1 IFI16 SMAP2 IFITM2 EMP3 LZTS1 LGALS3BP PPA1 TIAM1 LITAF CD300A TUBA4A RPS9 RAP2B FAM162A PLXNC1 RPS6 DUSP5 NDC80 CKAP2L HERC5 KNL1 CIP2A RPS24 MYO1G ORC1 POLE CCNG1 KIF20B SULT1B1 TPM4 SHCBP1 SPAG5 TRPM2 CEP57 DTL NUP160 DNAH11 SLC7A11 CDT1 RAB27B FDPS STARD4 PFKL HELLS GIMAP2 HMGA1 RPS17 IL4R TYMS LBR LTB CHMP5 WDHD1 GALNT3 TAGLN2 CDCA8 TNFSF10 ANP32B DGKD STMN1 CENPI TMSB10 MT-ND4 SKA3 BTLA CKAP5 MKI67 HELZ2 CCNB2 LDHA
Column: 41467_2023_36759_MOESM6_ESM.xlsx-Downrgulated_genes-NANA-_treated_significantly_downregulated_genes_list_compared_to_control
Caption: Since the major HFD-related changes in 5xFAD mice were in the CD**4**  Supplementary Data 4

Paper: PMC9998639
